Gene lists read by software from the paper's tables and supplementary files (Rummagene). Names were converted to human gene symbols, whatever the organism studied; row order is not kept.

Genes (11): SLC14A1 TMOD1 FECH JCHAIN PRDX2 ARHGAP11B HMBS PSMF1 FBXO7 NUDT4 GCLC
Column: bjcvs-40-01-e20230470.nxml-Table_2-Function

Paper: PMC11813188
